Gene lists read by software from the paper's tables and supplementary files (Rummagene). Names were converted to human gene symbols, whatever the organism studied; row order is not kept.

Genes (28): B2M, BACH2, BTLA, CCL16, CCL17, CCL5, CD1A, CD2, CD4, CD40, CD83, CD8A, CLEC4C, CMA1, CXCL10, DDX4, EVI2B, GPR146, HLA-E, IDO1, IFNG, IL12RB2, ITM2C, KLRC1, PDCD1, PMCH, PRF1, VSIR
Column: Table_2.xls-Sheet1-Unnamed_2
Caption: set of the 13 immune-related pathways and the 16 immune cells is shown in **Table S2**  Click here for additional data file

Genes (26): BANK1, CCL22, CD19, CD1E, CD226, CD274, CD38, CD58, CD68, CXCL13, CXCR3, GZMA, HLA-A, HSD17B11, IFIT1, KLRF1, LAG3, LAIR2, LAMP3, MS4A2, PLAT, SELP, TBX21, TMPRSS6, TPO, VSIR
Column: Table_2.xls-Sheet1-Unnamed_3
Caption: set of the 13 immune-related pathways and the 16 immune cells is shown in **Table S2**  Click here for additional data file

Genes (23): AHR, BLK, CCL1, CCND1, CD160, CD209, CD27, CD70, CD8B, CLEC5A, CTLA4, CTSC, CXCR5, GZMB, HLA-C, IFIT2, KDM6B, LGALS9, SMAD2, TAP1, TGFBR2, THEMIS2, TPSAB1
Column: Table_2.xls-Sheet1-Unnamed_4
Caption: set of the 13 immune-related pathways and the 16 immune cells is shown in **Table S2**  Click here for additional data file

Genes (18): BTLA, CCL13, CD244, CD28, CXCL10, CXCL2, CXCR6, CYBB, GLYR1, ICOSLG, IFIT3, IL3RA, LAPTM4B, LGMN, MEGF9, PDCD1LG2, STAT4, TNFRSF9
Column: Table_2.xls-Sheet1-Unnamed_5
Caption: set of the 13 immune-related pathways and the 16 immune cells is shown in **Table S2**  Click here for additional data file

Genes (16): CCL14, CD274, CD38, CD40LG, CD79A, CXCL13, FUCA1, GATA3, HLA-DQB1, ICOS, IRF7, MNDA, NECTIN3, PLAUR, SLAMF1, TFRC
Column: Table_2.xls-Sheet1-Unnamed_6
Caption: set of the 13 immune-related pathways and the 16 immune cells is shown in **Table S2**  Click here for additional data file

Genes (17): AIM2, CD79B, CD80, CTLA4, CXCL9, F5, GPNMB, HLA-DQB2, ICOS, IL12RB2, IL26, IRF8, ISG20, NLRP12, RNF145, TGFBR3, TNFSF14
Column: Table_2.xls-Sheet1-Unnamed_7
Caption: set of the 13 immune-related pathways and the 16 immune cells is shown in **Table S2**  Click here for additional data file

Genes (16): FCRL1, GNLY, HAVCR2, HLA-DQA2, HS3ST2, IL11RA, LILRA4, LTA, MMP7, MX1, NETO2, PADI4, PDCD1LG2, SLAMF1, TIGIT, TNFSF15
Column: Table_2.xls-Sheet1-Unnamed_8
Caption: set of the 13 immune-related pathways and the 16 immune cells is shown in **Table S2**  Click here for additional data file

Genes (16): ADAT2, CCL11, CSF2, FCRL3, GZMB, HLA-DQA1, ICAM1, KLRD1, LAG3, LGMN, MX2, PHEX, SELL, TIGIT, TNFRSF18, TNFSF18
Column: Table_2.xls-Sheet1-Unnamed_9
Caption: set of the 13 immune-related pathways and the 16 immune cells is shown in **Table S2**  Click here for additional data file

Genes (15): CD70, CHST2, HLA-A, HVCN1, IFNG, IL4I1, IRF4, LAIR1, MMP9, MX2, PLD4, RSAD2, TNFRSF25, TNFSF4, TRANK1
Column: Table_2.xls-Sheet1-Unnamed_10
Caption: set of the 13 immune-related pathways and the 16 immune cells is shown in **Table S2**  Click here for additional data file

Genes (14): CTLA4, CXCL9, HLA-DMA, IL12A, IL33, PRKCQ, PTCRA, RALGPS2, TIGIT, TM4SF19, TNFRSF4, TNFSF10, TNFSF8, TNFSF9
Column: Table_2.xls-Sheet1-Unnamed_11
Caption: set of the 13 immune-related pathways and the 16 immune cells is shown in **Table S2**  Click here for additional data file

Genes (9): ANXA1, CXCL12, FCRL5, HLA-DOB, ICOSLG, IL12B, NFE2L3, TNFRSF8, TNFSF9
Column: Table_2.xls-Sheet1-Unnamed_12
Caption: set of the 13 immune-related pathways and the 16 immune cells is shown in **Table S2**  Click here for additional data file

Genes (8): CXCL10, HLA-DRB1, IRF1, KIR3DL1, LIMA1, SIRPG, TLR2, TNFRSF9
Column: Table_2.xls-Sheet1-Unnamed_13
Caption: set of the 13 immune-related pathways and the 16 immune cells is shown in **Table S2**  Click here for additional data file

Genes (8): BMPER, CD86, HFE, IL1R2, LPXN, PLA2G2D, PRF1, TNFSF14
Column: Table_2.xls-Sheet1-Unnamed_14
Caption: set of the 13 immune-related pathways and the 16 immune cells is shown in **Table S2**  Click here for additional data file

Genes (7): BMP8A, HLA-B, ICOS, IL2RG, ITGA2, PDCD1, STAT1
Column: Table_2.xls-Sheet1-Unnamed_15
Caption: set of the 13 immune-related pathways and the 16 immune cells is shown in **Table S2**  Click here for additional data file

Genes (7): CCL5, CXCL11, HLA-DRB5, HSDL2, LAIR1, MX1, TBX21
Column: Table_2.xls-Sheet1-Unnamed_16
Caption: set of the 13 immune-related pathways and the 16 immune cells is shown in **Table S2**  Click here for additional data file

Genes (6): HLA-DOA, HMOX1, HTATIP2, IL21R, LCK, TNFRSF8
Column: Table_2.xls-Sheet1-Unnamed_17
Caption: set of the 13 immune-related pathways and the 16 immune cells is shown in **Table S2**  Click here for additional data file

Genes (6): CD276, FKBP1A, HLA-DPB1, IL17B, TNFSF15, TRAF3IP3
Column: Table_2.xls-Sheet1-Unnamed_18
Caption: set of the 13 immune-related pathways and the 16 immune cells is shown in **Table S2**  Click here for additional data file

Genes (6): CD86, HLA-DRA, TIGIT, TIRAP, TNFRSF14, TNFRSF9
Column: Table_2.xls-Sheet1-Unnamed_19
Caption: set of the 13 immune-related pathways and the 16 immune cells is shown in **Table S2**  Click here for additional data file

Genes (5): CCR8, IDO2, IL33, ILF2, MAL
Column: Table_2.xls-Sheet1-Unnamed_20
Caption: set of the 13 immune-related pathways and the 16 immune cells is shown in **Table S2**  Click here for additional data file

Genes (5): CD276, CX3CR1, LILRB1, LTA, PTGES
Column: Table_2.xls-Sheet1-Unnamed_21
Caption: set of the 13 immune-related pathways and the 16 immune cells is shown in **Table S2**  Click here for additional data file

Genes (6): CCR8, CD40, DOK2, HLA-F, SLC35F2, TNFRSF12A
Column: Table_2.xls-Sheet1-Unnamed_22
Caption: set of the 13 immune-related pathways and the 16 immune cells is shown in **Table S2**  Click here for additional data file

Genes (6): CD6, HLA-G, IL21R, SCARB1, TNFRSF4, TNFSF12
Column: Table_2.xls-Sheet1-Unnamed_23
Caption: set of the 13 immune-related pathways and the 16 immune cells is shown in **Table S2**  Click here for additional data file

Genes (6): AHCYL1, CD14, CSF3, HLA-DMB, PAG1, TNFSF14
Column: Table_2.xls-Sheet1-Unnamed_24
Caption: set of the 13 immune-related pathways and the 16 immune cells is shown in **Table S2**  Click here for additional data file

Genes (6): BLNK, HHLA2, HLA-DPA1, LAX1, SOCS2, TNFSF4
Column: Table_2.xls-Sheet1-Unnamed_25
Caption: set of the 13 immune-related pathways and the 16 immune cells is shown in **Table S2**  Click here for additional data file

Genes (5): BMP3, CD244, ETV7, IFIT3, PLEK
Column: Table_2.xls-Sheet1-Unnamed_26
Caption: set of the 13 immune-related pathways and the 16 immune cells is shown in **Table S2**  Click here for additional data file

Genes (5): BCL2L1, CD274, CX3CL1, PIK3CD, RETNLB
Column: Table_2.xls-Sheet1-Unnamed_27
Caption: set of the 13 immune-related pathways and the 16 immune cells is shown in **Table S2**  Click here for additional data file

Genes (5): BMP5, HAVCR2, IFIT2, RRAGB, SLAMF1
Column: Table_2.xls-Sheet1-Unnamed_28
Caption: set of the 13 immune-related pathways and the 16 immune cells is shown in **Table S2**  Click here for additional data file

Genes (5): ACSL4, CD27, CXCR2, ISG15, XCL1
Column: Table_2.xls-Sheet1-Unnamed_29
Caption: set of the 13 immune-related pathways and the 16 immune cells is shown in **Table S2**  Click here for additional data file

Genes (5): BTLA, CHRNA6, GPR171, OAS2, TNFRSF10D
Column: Table_2.xls-Sheet1-Unnamed_30
Caption: set of the 13 immune-related pathways and the 16 immune cells is shown in **Table S2**  Click here for additional data file

Genes (5): BATF, BMP2, LGALS9, REL, XCL2
Column: Table_2.xls-Sheet1-Unnamed_31
Caption: set of the 13 immune-related pathways and the 16 immune cells is shown in **Table S2**  Click here for additional data file

Genes (5): CXCL14, LAX1, OAS3, TBX21, TMIGD2
Column: Table_2.xls-Sheet1-Unnamed_32
Caption: set of the 13 immune-related pathways and the 16 immune cells is shown in **Table S2**  Click here for additional data file

Genes (5): ADPRH, CCL28, CD2, CD28, CD44
Column: Table_2.xls-Sheet1-Unnamed_33
Caption: set of the 13 immune-related pathways and the 16 immune cells is shown in **Table S2**  Click here for additional data file

Genes (5): CD48, CD53, CXCL3, PPARG, TNFRSF4
Column: Table_2.xls-Sheet1-Unnamed_34
Caption: set of the 13 immune-related pathways and the 16 immune cells is shown in **Table S2**  Click here for additional data file

Genes (5): ANKRD10, BMP6, BST2, KLHL6, TNFRSF25
Column: Table_2.xls-Sheet1-Unnamed_35
Caption: set of the 13 immune-related pathways and the 16 immune cells is shown in **Table S2**  Click here for additional data file

Genes (5): CCL21, CD274, CD40LG, OAS1, SLAMF6
Column: Table_2.xls-Sheet1-Unnamed_36
Caption: set of the 13 immune-related pathways and the 16 immune cells is shown in **Table S2**  Click here for additional data file

Genes (5): ADORA2A, CASP1, CD40, CXCL9, NOX1
Column: Table_2.xls-Sheet1-Unnamed_37
Caption: set of the 13 immune-related pathways and the 16 immune cells is shown in **Table S2**  Click here for additional data file

Genes (5): CCL23, LY75, PLA2G2A, SIT1, VTCN1
Column: Table_2.xls-Sheet1-Unnamed_38
Caption: set of the 13 immune-related pathways and the 16 immune cells is shown in **Table S2**  Click here for additional data file

Genes (5): CD160, IFIT1, IL6, NPTN, TNFRSF4
Column: Table_2.xls-Sheet1-Unnamed_39
Caption: set of the 13 immune-related pathways and the 16 immune cells is shown in **Table S2**  Click here for additional data file

Genes (5): CD44, CD79A, IFITM3, SSTR3, TNFRSF18
Column: Table_2.xls-Sheet1-Unnamed_40
Caption: set of the 13 immune-related pathways and the 16 immune cells is shown in **Table S2**  Click here for additional data file

Genes (5): CD247, GRSF1, IL17RD, IL1RN, TNFSF18
Column: Table_2.xls-Sheet1-Unnamed_41
Caption: set of the 13 immune-related pathways and the 16 immune cells is shown in **Table S2**  Click here for additional data file

Genes (240): ABCC1, ACO1, ACSF2, ACSL3, ACSL4, ACVR1B, AGPAT3, AIFM2, AKR1C1, AKR1C2, AKR1C3, ALB, ALOX12, ALOX12B, ALOX15, ALOX15B, ALOX5, ALOXE3, ANGPTL7, ANO6, ARRDC3, ASNS, ATF3, ATF4, ATG13, ATG16L1, ATG3, ATG4D, ATG5, ATG7, ATM, ATP5MC3, ATP6V1G2, AURKA, BACH1, BAP1, BECN1, BID, BMAL1, BNIP3, BRD4, CA9, CAPG, CARS1, CAV1, CBS, CD44, CDKN1A, CDKN2A, CDO1, CEBPG, CHAC1, CHMP5, CHMP6, CISD1, CISD2, CS, CXCL2, CYBB, DDIT3, DDIT4, DNAJB6, DPP4, DRD4, DRD5, DUOX1, DUOX2, DUSP1, EGFR, EGLN2, EIF2AK4, EIF2S1, ELAVL1, EMC2, ENPP2, EPAS1, FADS2, FANCD2, FBXW7, FH, FLT3, FTH1, FTL, FTMT, G6PD, GABARAPL1, GABARAPL2, GABPB1, GCH1, GCLC, GDF15, GLS2, GOT1, GPT2, GPX2, GPX4, HAMP, HAVCR1, HBA1, HELLS, HERPUD1, HIC1, HIF1A, HILPDA, HMGB1, HMOX1, HNF4A, HRAS, HSD17B11, HSF1, HSPA5, HSPB1, IDH1, IFNG, IL33, IL6, IREB2, ISCU, JDP2, JUN, KEAP1, KLHL24, KRAS, LAMP2, LONP1, LPCAT3, LPIN1, LURAP1L, MAFG, MAP1LC3A, MAP3K5, MAPK1, MAPK14, MAPK3, MAPK8, MAPK9, MIOX, MT1G, MT3, MTDH, MTOR, MUC1, MYB, NCF2, NCOA4, NF2, NFE2L2, NFS1, NGB, NNMT, NOS2, NOX1, NOX3, NOX4, NOX5, NQO1, NRAS, OTUB1, OXSR1, PANX1, PCK2, PEBP1, PGD, PHKG2, PIK3CA, PLIN2, PLIN4, PML, PRDX1, PRDX6, PRKAA1, PRKAA2, PROM2, PSAT1, PTGS2, RB1, RELA, RGS4, RIPK1, RPL8, RRM2, SAT1, SCD, SCP2, SELENOS, SESN2, SETD1B, SIRT1, SLC1A4, SLC1A5, SLC2A1, SLC2A12, SLC2A14, SLC2A3, SLC2A6, SLC2A8, SLC38A1, SLC3A2, SLC40A1, SLC7A11, SLC7A5, SNX4, SOCS1, SP1, SQSTM1, SRC, SRXN1, STAT3, STEAP3, STMN1, TF, TFAP2C, TFR2, TFRC, TGFBR1, TLR4, TMBIM4, TNFAIP3, TP53, TP63, TRIB3, TSC22D3, TUBE1, TXNIP, TXNRD1, UBC, ULK1, ULK2, VDAC2, VEGFA, VLDLR, WIPI1, WIPI2, XBP1, YWHAE, YY1AP1, ZEB1, ZFP36, ZFP69B, ZNF419
Column: Table_1.xlsx-Sheet1-Table_S1_259_ferroptosis-related_genes_used_in_this_study
Caption: Click here for additional data file

Paper: PMC8710446
